Gene lists read by software from the paper's tables and supplementary files (Rummagene). Names were converted to human gene symbols, whatever the organism studied; row order is not kept.

Genes (524): MRPL40 SRD5A1 CFAP44 DPAGT1 SEC31B H4C2 RAB24 NAGA STIM2 FARS2 GZMB TP53I11 CREG1 IDUA CFP RRP15 CMTM8 SLCO4C1 DDX54 IFNGR1 S100A12 CA11 MYBBP1A USP54 SPA17 HLA-DRB5 TXNDC9 CLPB L1TD1 ANP32A AMDHD1 SAXO6 FOS ATG4D SNAPC2 BAHCC1 PDP1 SHOX2 FKBP14 DDX55 TIGD3 CASP7 LTBP3 CD81 OSER1 FBXO44 MYO7A TMED5 MAN2B1 NOB1 NAGPA OXSR1 DYNLRB1 THBS1 LIN7B ARHGAP20 TBC1D10C EFCAB7 RASSF2 BLVRA CSRNP2 PHF13 TICAM1 CLEC4D PHB1 CD226 ZFP36 RAB38 TMEM243 SMS TMSB4X MYLK4 TOX2 THOC3 TMCC2 MATK PURB QDPR KATNAL1 ENTPD4 PALB2 SNAPC5 SPPL2A ZNG1E BCR MARCHF9 PUS7 PIGW VPS45 ATP5MC2 NIFK RAB37 FDXR SLFN12 FRMD4A FKBP5 SYP KLRB1 ZDHHC21 FGFRL1 ZNF786 CCL1 NUDT13 DNAJB5 CHSY1 METTL6 TMEM120B C1QA ENTPD1 TMEM237 LRFN4 DNM2 PTGES2 EIF2D VAMP2 CCDC32 MAGEH1 ATP5F1D PUS10 MRPS34 LDHB H2BC11 DCTN4 NCOA7 ZNF420 NCF1 ADPRHL1 RPS24 EVI2A METTL17 DDIT4L TRMT61B TNFSF4 RUSF1 ACOT2 HMBS RARG ICA1 SASH1 EXOSC7 FBXW8 MERTK MRPL15 ZBTB11 P4HA2 PTDSS1 NUP85 CRY1 RAB3IP ATP8B4 SLITRK4 MT1G HAPSTR1 CDC6 RAB40B HSD17B10 ZNF618 FGFBP2 ERLEC1 NOP9 ATR CLNS1A RPF2 HTRA4 ZMAT3 FIGNL2 CD244 PPA1 TCTN2 TMEM234 TPK1 HYCC1 NOP16 RPL15 ZNF816 RPL4 CDR2 ARHGEF12 CLDN7 HAGHL RAB3D GOLGA2 PRXL2A MGMT ZNG1B TBX19 TTC23 UQCC5 ANKRD9 ADAMTSL4 DCLRE1B TTC13 PELI3 NFKB1 ARL5A FECH B4GALT6 CASZ1 MPZL3 PRELID3B TSPYL2 LSM4 UCK2 GIMAP4 LILRB3 PSMA3 CTTN ABCB5 RMDN2 PPP1CC S1PR4 IPPK NDUFS7 DHRS4L2 THADA RPL26 ZNF461 ZNF600 ITPKC RAD50 FUCA2 RRP9 CFL2 NPHP4 TAB3 PFAS ANKRD12 RTN4R BRAT1 LRRC51 DNAJC4 CDKN2B TWNK ANTKMT ZNF367 VNN1 CLYBL TBC1D5 DDA1 BRICD5 HDGF ALDH16A1 CLEC2D TULP3 TSPO PACC1 WDR36 ZMYND19 C17orf58 NPRL2 HAUS7 RPL36A TVP23A ERMP1 RIOK2 CEP19 CLEC5A TMEM129 TDRD9 ANXA4 OLR1 RWDD2B PSMB4 CBX7 HMOX2 NCKAP1 MRPS26 CTU2 DOK1 TNFRSF10B PRSS36 PSD3 RPS2 MTR CA5B ALKBH2 HEXB SLC33A2 SLC40A1 DRC4 SFT2D2 DDX10 PLAU COLGALT2 DYNLT2B SAC3D1 RASSF7 XYLT1 DGCR6L NCK2 HLTF EEA1 GNG12 MAP3K1 NFATC3 PRDM11 PSMA1 CHID1 GOT2 PEPD IRF2 SIMC1 TST PHETA1 NAT10 SFT2D3 RASGRP4 TBC1D31 TMEM53 MLYCD DCBLD2 GGACT MAGED2 PGD MRPS12 RPLP0 RAB27A CDK7 SRM GATA2 ZNG1A SLFN5 MOK SEPTIN8 PARP2 TTC19 IMP4 RASGEF1B KBTBD6 NDUFV2 RAP1GAP2 THUMPD2 PRKAR1B AGO2 ITGAV LAT TTC28 RIOX2 SLC45A4 SERPINE2 BAG3 GDPGP1 NOL8 NTSR1 SLC37A3 POLR3GL SRFBP1 BRF2 ZNF544 HMGN5 LOC400499 VCAN TP53I3 IMPDH1 COL18A1 DDX51 FBXL17 ZNF467 DCPS TARBP2 QSOX1 ARPC5L IRF2BP2 CEP295 CHEK1 WDR75 CRYBG1 TEC TPD52 NFE2L3 POLR3H ATP10A PLEKHA7 RGCC CLEC4E RTP4 STK32C CDKN1C PFKFB4 MYO6 ATP2C1 SYNPO2 STX8 WDR77 KBTBD2 PRRG4 WASF1 RIOK1 TIMP1 ZMYM3 BORCS5 NUFIP1 H4C5 PSMD12 KRI1 MCEE NRP1 PEA15 MRPS28 KLC2 MRPL11 FANCI ALG14 ATOH8 EXD2 LTV1 TUBGCP5 FNBP1L GPR65 DPP4 SIL1 GLCCI1 UROS SKIC8 ABTB3 SNX21 TMTC4 APOBEC3C TWF1 ACTR1B LDLRAD3 CROCC ZNF85 PROB1 CIP2A ATP6V0D2 ABAT EPHX1 UBE2J1 H3C1 NAPEPLD CYP2S1 PDE4DIP NLRX1 SMG9 TNF SCFD2 DDHD1 HCFC1R1 PEMT ZHX3 ZNF582 CRAMP1 SH3BGRL ICAM5 CFAP36 IFT57 GPR155 USP27X GPR27 LRMDA C1RL GANC CARD6 PXYLP1 CD109 ZFP64 ABCD3 TMX4 USF2 ATP5MC3 DMAC1 MCCC1 IGSF3 ERO1B SLC49A3 SDAD1 DPH5 LMTK1 IFI44L NFKBIB PHC1 TNFSF8 TNFSF15 SIRPB2 CXCR5 TMEM116 DNMT3A DDX19A RPP40 BCL2L2 ZFTA PMVK SNX16 DYRK1B STXBP5 CEP170B AARS1 ARRDC3 FOSL1 PHYH ZBTB14 PLEKHA5 POLR1A IFI30 PARP12 ZNF845 ZNF280D PIGL SCML1 NCAPD3 SLC25A28 PPOX HYLS1 CENPS EIF3E NUP35 NF2 MRPS6 FAABTP SLC4A2 OPRL1 SUMF2 C5 LSM10 TMEM45B RGL1 MTO1 FHDC1 MAPK6 SLC4A8 FAS FMO5 NIPSNAP3B
Column: 41398_2021_1766_MOESM7_ESM.xlsx-LPS_DEGs_Heatmap-GeneID
Caption: that uniquely responded either only in TD, AD, or PDDNOS monocytes (Fig. 2, Table **S5**)  Table 5S

Genes (525): RMDN2 EIF2D MTR HAUS7 TTC13 ANKRD12 C17orf58 DCPS WDR36 CMTM8 SNX16 TRMT61B PIGL HCFC1R1 RUSF1 KBTBD6 MRPS6 MARCHF9 PEMT TWNK RASSF7 ICAM5 RAB24 SFT2D3 FNBP1L ERMP1 RIOK2 RPS24 RTP4 ZFP64 TTC23 DDX55 RGL1 HLTF TVP23A USP27X IFNGR1 MCCC1 CFAP44 TMCC2 ZNF85 TEC DGCR6L PIGW ZMYM3 SPA17 THOC3 GNG12 METTL17 RAB27A TSPO NIPSNAP3B IMP4 CBX7 IFI44L CARD6 PARP12 BCL2L2 SNAPC2 TP53I3 C1RL NAGA CXCR5 ATP5MC2 CDK7 APOBEC3C DNM2 FOS TMEM129 NOB1 NCF1 LSM10 PLAU TIGD3 RPL26 UCK2 IPPK CFAP36 STK32C C1QA SAXO6 OPRL1 PSMB4 NLRX1 SMS ARHGAP20 MRPS26 CDKN2B DCTN4 BAHCC1 SERPINE2 PMVK PPA1 FRMD4A LILRB3 FDXR NPHP4 SYNPO2 KLC2 IFI30 USP54 WASF1 PUS10 SNAPC5 VNN1 UBE2J1 DDIT4L TBC1D31 PFAS BAG3 UQCC5 MERTK RASGEF1B DNMT3A ICA1 TICAM1 LSM4 USF2 SLC33A2 TTC19 CEP19 COL18A1 TMEM53 TAB3 MAP3K1 NCKAP1 CFP PHB1 DDX54 DDA1 RPF2 RAB3IP MCEE CASZ1 SYP NPEPL1 RPS2 SRD5A1 ZNF420 MRPL40 LDLRAD3 FBXO44 RGCC CLPB NAT10 NAPEPLD RPL36A NCOA7 SUMF2 MRPS34 PTGES2 H4C2 C5 VPS45 THBS1 FKBP5 TCTN2 ZNF600 PSD3 RAB37 IMPDH1 CROCC UROS RAP1GAP2 NUP35 PEPD MTO1 TDRD9 NCK2 IDUA IRF2 PRSS36 SEPTIN8 SPPL2A SLC37A3 PARP2 STIM2 AARS1 DHRS4L2 DYNLT2B CHSY1 FMO5 BORCS5 ANXA4 THUMPD2 NAGPA PPOX OSER1 ZFTA GDPGP1 POLR1A TMEM237 NDUFV2 CEP295 SLC25A28 SEC31B CTTN ZNG1E DYRK1B ITPKC IFT57 EXD2 SLC4A2 MAPK6 POLR3H QSOX1 SLC40A1 GPR65 CLNS1A CASP7 TWF1 ITGAV NF2 ZNF280D DNAJC4 GPR27 SCFD2 GPR155 NUP85 ZNF461 CD244 TSPYL2 ZBTB11 DPP4 SLFN12 CCL1 TMX4 ZNF544 TST CD109 MAGED2 HAPSTR1 SASH1 TMTC4 PSMD12 MGMT RRP9 HYCC1 PGD KBTBD2 TMEM243 NFE2L3 GLCCI1 LRMDA RIOX2 ZMYND19 CHID1 ABAT NUFIP1 NIFK GIMAP4 TIMP1 NFKBIB TBC1D10C ENTPD1 CHEK1 RAB38 TPD52 RARG CLEC4D SLC45A4 TMEM116 TMEM45B CLEC4E SFT2D2 PHC1 TNFSF15 FIGNL2 ALG14 TPK1 S1PR4 ZNF845 ARL5A MRPL11 DNAJB5 FECH RPLP0 TTC28 CSRNP2 SIMC1 DOK1 TXNDC9 HTRA4 MYBBP1A ZNF367 RIOK1 AGO2 ZBTB14 ZDHHC21 ABTB3 ATP5F1D ZNG1B DCLRE1B LIN7B PALB2 MT-CYB ZNF582 FGFBP2 EIF3E LTV1 FARS2 PLEKHA7 HYLS1 ARPC5L ADPRHL1 STX8 SLCO4C1 TNF ALDH16A1 DDX51 SLC49A3 P4HA2 RPL15 NCAPD3 QDPR PELI3 L1TD1 CFL2 IGSF3 ATP5MC3 ATP10A KRI1 ZMAT3 TARBP2 MRPS28 DPH5 CDC6 CLEC5A LDHB DDX10 TBX19 TP53I11 PFKFB4 ANKRD9 MLYCD PSMA1 COLGALT2 ZNF816 CCDC32 ENTPD4 CRY1 PRDM11 SCML1 THADA SLITRK4 CEP170B RTN4R CD81 ABCB5 TNFSF4 PEA15 ZNG1A B4GALT6 FBXW8 TUBGCP5 RAB3D MRPL15 CA11 MAGEH1 NRP1 GZMB NUDT13 EEA1 DRC4 TMED5 PRELID3B MYO7A MYO6 RAD50 PDP1 ADAMTSL4 DYNLRB1 MOK ARHGEF12 RPP40 ATOH8 PHETA1 TMEM120B HMOX2 CIP2A OXSR1 CRAMP1 DDX19A NOP16 CENPS SRFBP1 CDR2 MT1G GATA2 ACOT2 H2BC11 TULP3 H4C5 GGACT PRRG4 MAN2B1 STXBP5 PDE4DIP FUCA2 IRF2BP2 PHYH RWDD2B LAT ANTKMT FANCI GANC DPAGT1 TNFRSF10B PROB1 HMBS TMSB4X SIL1 FGFRL1 RPL4 XYLT1 RAB40B LRFN4 SLFN5 FOSL1 DMAC1 EVI2A METTL6 CA5B PHF13 NTSR1 CLEC2D PACC1 BCR PXYLP1 ABCD3 PSMA3 NDUFS7 PLEKHA5 AMDHD1 RASGRP4 SRM FBXL17 ERO1B PRKAR1B ZNF618 SMG9 NOP9 KATNAL1 CREG1 HMGN5 SKIC8 PUS7 NOL8 HDGF ZFP36 ATP6V0D2 ZNF467 LRTOMT TNFSF8 ATP2C1 CD226 HEXB LTBP3 SHOX2 CLDN7 ANP32A ATR WDR77 MRPS12 ATG4D LMTK1 NPRL2 PPP1CC CTU2 BLVRA PTDSS1 MYLK4 RASSF2 FAS PRXL2A S100A12 BRF2 TMEM234 ZHX3 ZNF786 ATP8B4 RRP15 EFCAB7 ACTR1B CLYBL MATK OLR1 DDHD1 VAMP2 FKBP14 NFATC3 WDR75 EPHX1 HAGHL TBC1D5 SLC4A8 HSD17B10 CRYBG1 ALKBH2 BRAT1 H3C1 DCBLD2 HLA-DRB5 MPZL3 SAC3D1 GOLGA2 POLR3GL SNX21 GOT2 PURB ARRDC3 EXOSC7 SDAD1 TOX2 SIRPB2 CDKN1C ERLEC1 FHDC1 SH3BGRL KLRB1 FAABTP BRICD5 CYP2S1 NFKB1 VCAN
Column: 41398_2021_1766_MOESM7_ESM.xlsx-LPS_DEGs_Heatmap-hgnc_symbol
Caption: that uniquely responded either only in TD, AD, or PDDNOS monocytes (Fig. 2, Table **S5**)  Table 5S

Genes (510): PYCARD CATSPER1 RPL12 RBP7 TXNDC16 DPH5 NLRP3 HACD1 SLC16A5 CLYBL GHDC CTSF PRKDC CTTN BTN2A2 ACOT11 ARHGAP6 SPP1 MRPS34 MAP3K8 ZNF503 MAN1C1 NF2 TMED3 PALLD BICC1 DUSP7 PDCD1LG2 TMEM154 MMP9 PGM2L1 HACL2 PPA1 SNAPC2 MARS2 DNAAF10 LAMB1 TRUB1 MAML3 ZHX3 ATOSB C1QC LETM2 UROS LSG1 NARS2 ATM AGRN ALKBH8 RLIG1 TNFRSF21 SHOX2 BACH1 H2BC4 LMO7 GALK1 CYTH4 MBOAT7 CAMKK1 CCL22 BLVRB SPTBN1 CLEC4E STK35 TMEM273 TIMP3 DUT SF3A3 DNAJB5 ESF1 PIDD1 MTMR6 SNAI3 PDK4 FAM135A AKR1C1 ZNF813 ZBED2 SDHAF1 SGF29 SLC22A15 TMEM163 RPL35 DNAJB9 TCN2 EIF3E CYP2U1 KAT14 FAM161B GCFC2 GINS3 FBXO41 TSR1 NDUFV3 PDE2A GPANK1 LRCH4 FAM20C FSTL1 TFB2M ZNF367 SNRPE CHI3L1 IPCEF1 SCN9A ZNF420 ZFYVE28 NCKIPSD UNC13D IMPA2 RNF26 ARHGEF12 XCR1 DHRS3 GPX3 VCP INTS7 PDCD11 CD109 ABHD12 MYB NAB2 PSMG4 HEXD MRPS9 GNL3 ZBTB10 SLC33A2 VPS37C IL18R1 CCRL2 TTC32 COPRS AGAP6 PEX11G SERPINB10 LTBP3 GIMAP1 ANAPC5 LPL SAMD4A HMOX2 SELENOK CSF1 HNRNPAB MRPL1 STARD9 HFE PSMD11 F11R IARS1 LRRK1 HTRA1 LAMB2 NREP ICAM3 IL36RN FGFBP2 CGAS TMA16 MVB12B IDI1 CDCA7L PKIG SLC25A6 CEP97 AFMID ZNF462 SLFN5 PRRG4 MMP25 HSD17B4 IL11RA DMAC1 NIPAL4 CFAP184 MS4A6A SASH1 CIP2A MRPL40 NOP56 CETN2 MELK TFAP4 TMEM268 STARD3NL ZNF316 XKR8 ITGAE RAD50 CEP63 RPUSD2 PDGFRA COMMD9 OSGEP PIAS2 SLC5A3 DCP1A MED13 SUCLG2 ZNF573 OSCAR MTMR11 ACCS CASS4 TP53BP2 ISOC2 ZNF761 NT5DC2 MCCC2 MAP7 STXBP5 LRFN4 PRPF19 CTSH BBS12 LYRM1 WARS2 ATR CROCC DTWD2 SLC43A2 CEBPZOS GET1 DCXR KICS2 CDS1 F13A1 ETS1 LAS1L TRMT61A MRPL52 CBFA2T3 ANXA6 CD200R1 PFAS IFT172 CRISPLD2 RTN4R MPPE1 NHP2 BAIAP2L1 MFSD12 TMC8 RIOK1 GCNT1 PROB1 KLC2 HIVEP3 TIMM44 MPP1 RALGDS IFT81 RPS6KA4 TUBGCP6 LGALS2 ZNF486 TMEM234 S100P ALG1 TRABD2A CYB5R5 ARL8A EPB41L5 COX18 F5 GINS1 PDLIM7 SPATA20 SYNPO2 SORD ZC3H12D KLF7 NOC2L SLCO4C1 CFAP58 ZNF696 CENPP BOLA1 THOC3 ZNF124 GDAP1 NUMB GPAM GOLGA2 ZNF790 NOL8 KIAA0319 SDHAF3 RFX2 E2F2 NCOA7 RASAL2 DCTPP1 DRC4 USP54 HAGHL ATP13A1 NFIL3 CHMP5 AMDHD1 MRPL15 DYRK2 POLB FITM2 ZNF816 PIK3R3 ATP5F1D HMBS TMEM243 AP5B1 FAM89A PIGL GPATCH4 MT1G STK3 ARSG BLTP3A RPL7 PLCL1 OSMR PITPNA LHFPL6 SNTB1 CFP SNRNP25 ZNG1E ZMYND19 ADPRHL1 HGH1 GSKIP SWT1 PEMT TMEM115 ECSIT PC NOLC1 RETREG1 CBLB LRRC51 NECTIN4 SSH1 CISD3 SPAG1 GOT2 APBB1 CLDN12 PAPSS2 FDXR DRC10 POLD1 ITPK1 PCBD2 PPRC1 TRPM2 TM7SF3 DNAL1 MRPL58 BRD3OS TSLIG3A DBF4 DEPP1 TMEM175 KIF22 BAHCC1 TIMM50 SERPINE1 CEP83 ZWINT RTN4RL2 PPAT CSF2 KCNMB4 DDX21 TTC19 PUS7 SPIDR PTGES2 DENND3 GPR132 TNFSF9 EBNA1BP2 TMEM140 MCEE ATP6V0D2 PNPT1 SSBP4 GEMIN6 LMLN NHLRC1 HORMAD1 SYNGR1 AP1B1 RUSF1 FPGS MACC1 PEPD COTL1 GPR162 LHPP ZFTA CNRIP1 SDSL SLC28A3 PCED1A CLEC12A C5AR2 MRPL48 NUBPL DNMT3A PTPN22 GAA MDFIC ZNF786 TUBGCP5 SAXO6 NSUN7 POLR3E MAST4 STK17B TIMELESS DEF6 STK39 LGR4 WDR75 FCGR1A CMIP CYTH2 ACVR1C METTL8 ZNF587B TMEM71 TRIB3 ITGB5 DCSTAMP CHRNA10 ITGB2 CLN6 NBN PEX11A FAM131A NUP210 HES4 MRPS26 STK38L SUCNR1 C5 CHSY1 PDK2 POLA1 SETD6 LGALS1 EPHA4 BMS1 TOR3A TIMM9 TXN2 LRIG1 FGD2 PLIN5 FYN CCL8 TIMCC ANKS3 COMMD10 EMILIN2 FADS3 SPRYD4 NCBP2AS2 MRPS7 TNFRSF9 ST18 STARD8 CCDC57 XXYLT1 CD72 PLAG1 SMG9 FBXW8 CCL13 MRPL4 GEM LRRC32 UBA6 FBXO31 RPSA DNAH17 USP36 RPS6 RBMS2 MLYCD EARS2 RAPGEF2 NDUFAF2 VAV3 PLOD1 CPEB4 LILRA6 DOP1B MIPEP CXCR5 ANGEL1 AURKB HSPA1A PROS1 P4HA2 MAK16 RPL18A POLR1B MTPAP
Column: 41398_2021_1766_MOESM7_ESM.xlsx-LTA_DEGs_Heatmap-GeneID
Caption: that uniquely responded either only in TD, AD, or PDDNOS monocytes (Fig. 2, Table **S5**)  Table 5S

Genes (512): CCL22 LRRK1 ATOSB HTRA1 SAMD4A TIMM44 COMMD9 BLVRB MTMR6 ATP5F1D PLIN5 LRRC32 FBXW8 PIGL MCCC2 ITGB5 CBFA2T3 GSKIP FSTL1 ZBTB10 RAPGEF2 MMP25 KAT14 CFP SUCLG2 ATR BMS1 SELENOK MCEE DCXR TMEM140 C5 MAML3 CATSPER1 TMEM243 KLF7 CEP97 OSMR PGM2L1 LRCH4 CGAS AKR1C1 HEXD PSMD11 PITPNA CYB5R5 NUMB MAP7 C1QC IFT172 MAP3K8 ADPRHL1 PLOD1 FPGS RUSF1 LTBP3 DHRS3 MFSD12 GCFC2 DTWD2 CBLB CSF1 RPUSD2 MYB MMP9 DUSP7 PSMG4 PEPD RPL12 GIMAP1 GHDC SF3A3 SLCO4C1 NOLC1 MLYCD SLC25A6 TRMT61A CASS4 LHFPL6 IL36RN DNMT3A CD109 CLDN12 EPHA4 POLR3E SLC16A5 ATP13A1 FBXO31 SLC33A2 DMAC1 STARD8 ZNF503 GET1 S100P PRKDC MED13 PIDD1 DNAL1 KIAA0319 CRISPLD2 TM7SF3 CISD3 PCED1A MELK TOR3A CIP2A MRPL48 PDLIM7 RPSA ICAM3 TNFRSF9 GINS1 SAXO6 AFMID PEX11G CPEB4 GPATCH4 NIPAL4 CXCR5 TFAP4 CDCA7L SPTBN1 GOT2 TIMCC BAIAP2L1 GINS3 DUT ZNF761 AURKB ACOT11 GPR132 CYTH2 NCBP2AS2 F5 LGR4 STARD9 ABHD12 CLEC12A DEPP1 PDCD11 ZBED2 SSH1 CD72 MACC1 ZNF316 ZNF420 MRPL52 LYRM1 SMG9 ITGB2 PLAG1 TMEM234 TMEM163 USP36 MAST4 DRC10 ZNF786 BICC1 SDSL BRD3OS RLIG1 CHMP5 STXBP5 VPS37C PUS7 TRIB3 TMEM71 STK17B SHOX2 SERPINE1 NCOA7 CTSH PALLD FADS3 PLCL1 NHLRC1 CFAP184 NBN DNAJB5 HACL2 TIMP3 LGALS1 SORD HORMAD1 FCGR1A SPP1 RBP7 RALGDS MRPS26 NAB2 SNTB1 THOC3 NARS2 ARSG IFT81 PCBD2 DNAAF10 ZNF587B P4HA2 CENPP AP5B1 MAN1C1 STK35 TCN2 FAM89A DRC4 SWT1 E2F2 BBS12 HSD17B4 MIPEP CYP2U1 LPL ZHX3 FGD2 BACH1 NOC2L KLC2 CNRIP1 PRPF19 RPS6 CLYBL SPATA20 ZNF813 EPB41L5 BAHCC1 DEF6 FGFBP2 NUBPL VCP SPAG1 ARL8A NSUN7 IPCEF1 GNL3 ZC3H12D SERPINB10 CHSY1 BTN2A2 IARS1 PDGFRA VAV3 PPAT CYTH4 CTTN ANKS3 MBOAT7 TUBGCP5 AP1B1 HNRNPAB INTS7 XXYLT1 MAK16 STARD3NL NHP2 SGF29 MRPL40 PTGES2 NOL8 MRPL58 GPX3 GDAP1 NLRP3 MDFIC TSLIG3A LRTOMT ST18 PROB1 PAPSS2 LAMB2 FAM20C NDUFV3 LRFN4 PDK2 MTMR11 ANGEL1 DNAH17 ZNF462 TNFSF9 ISOC2 HAGHL GAA H2BC4 UBA6 COX18 HMOX2 CDS1 SLC43A2 SNRNP25 GEMIN6 RETREG1 NECTIN4 GEM UNC13D WARS2 PDK4 CD200R1 RIOK1 PPRC1 ESF1 PC ZFTA SPRYD4 ARHGAP6 MS4A6A XCR1 CETN2 PDCD1LG2 OSGEP RASAL2 STK3 COTL1 LAS1L MRPL1 IL11RA TIMM9 CCRL2 PIK3R3 CCDC57 ZNG1E SPIDR TTC32 HES4 TRUB1 ZNF124 NFIL3 FYN DDX21 ECSIT SDHAF3 GCNT1 HFE TIMM50 MPP1 LETM2 PYCARD ZFYVE28 FAM161B RPL18A LRIG1 APBB1 ANAPC5 DBF4 NCKIPSD POLR1B CSF2 MRPL4 CEP83 DCSTAMP CCL8 HIVEP3 IL18R1 AGRN KIF22 SNAPC2 PRRG4 ARHGEF12 GPR162 RPL7 KICS2 RPS6KA4 PEX11A CAMKK1 LGALS2 SYNGR1 LSG1 FDXR SETD6 ACVR1C POLA1 ITPK1 GPANK1 PTPN22 RTN4R TP53BP2 ATP6V0D2 SNAI3 F13A1 ITGAE BLTP3A TXNDC16 RFX2 ALG1 CEP63 DPH5 SSBP4 C5AR2 XKR8 PDE2A NDUFAF2 MT1G LHPP PIAS2 TMED3 TSR1 GPAM METTL8 LMLN RTN4RL2 IMPA2 ZNF790 RNF26 TMEM154 RPL35 SLC22A15 SLC5A3 GALK1 DENND3 CTSF COPRS CROCC ZNF367 MPPE1 AMDHD1 WDR75 TXN2 ZNF696 EIF3E MRPS9 F11R CCL13 RAD50 BOLA1 TIMELESS EARS2 EBNA1BP2 TMEM115 CMIP RBMS2 POLB ZNF573 DNAJB9 CFAP58 CLEC4E TFB2M TUBGCP6 POLD1 KCNMB4 TRABD2A LAMB1 TTC19 UROS HACD1 SLC28A3 LILRA6 MRPL15 EMILIN2 ANXA6 PPA1 FCGR2C ZWINT TRPM2 FAM131A NREP FBXO41 TMEM273 NF2 CEBPZOS ACCS DCP1A USP54 CLN6 OSCAR CHRNA10 DYRK2 MT-ND5 FITM2 ZNF486 TMA16 IDI1 ATM MRPS34 AGAP6 ZMYND19 HSPA1A GOLGA2 SUCNR1 MRPS7 ALKBH8 LMO7 SDHAF1 COMMD10 MTPAP NT5DC2 HGH1 DOP1B HMBS TMEM175 ZNF816 PEMT SASH1 PNPT1 PFAS FAM135A PKIG TMC8 STK38L MVB12B ETS1 NUP210 SCN9A STK39 SYNPO2 PROS1 CHI3L1 NOP56 SLFN5 TNFRSF21 SNRPE MARS2 DCTPP1 TMEM268
Column: 41398_2021_1766_MOESM7_ESM.xlsx-LTA_DEGs_Heatmap-hgnc_symbol
Caption: that uniquely responded either only in TD, AD, or PDDNOS monocytes (Fig. 2, Table **S5**)  Table 5S

Genes (43): ZNF786 FGFBP2 ZMYND19 THOC3 TUBGCP5 SNAPC2 DPH5 TMEM243 MRPS26 CLYBL ATP5F1D SLCO4C1 FDXR C5 PTGES2 LRFN4 MCEE HMOX2 SHOX2 MLYCD ATP6V0D2 RUSF1 DNMT3A CIP2A LTBP3 UROS ZNG1E ZHX3 PUS7 MRPS34 EIF3E PFAS WDR75 SLC33A2 NCOA7 HAGHL TTC19 PEMT ZNF420 MRPL40 ZNF367 MRPL15 ZNF816
Column: 41398_2021_1766_MOESM7_ESM.xlsx-TD_NT_LPS_or_NT_LTA-GeneID; 41398_2021_1766_MOESM7_ESM.xlsx-TD_NT_LPS_or_NT_LTA-hgnc_symbol; 41398_2021_1766_MOESM10_ESM.xlsx-UniqueTD_NT_LPS_NT_LTA-GeneID; 41398_2021_1766_MOESM10_ESM.xlsx-UniqueTD_NT_LPS_NT_LTA-hgnc_symbol
Caption: that uniquely responded either only in TD, AD, or PDDNOS monocytes (Fig. 2, Table **S5**)  Table 5S

Paper: PMC8791942
